Paper: PMC7448420
Gene lists read by software from the paper's tables and supplementary files (Rummagene). Names were converted to human gene symbols, whatever the organism studied; row order is not kept.

Column: or-44-04-1561.nxml--Genes
Caption: (24) exhibited increased expression in MOLM-13 cells, including p21 (CDKN1A), MDM2 and NOXA (PMAIP1) (**Table I**)  p53 targets modulated by kevetrin treatmentCDKN1AMDM2BTG2TNFRSF10BZMAT3PPM1DFASNINJ1SERTAD1SESN1SLC30A1ARHGEF3FUCA1PRDM1RNF19BTNFRSF10DASCC3BLOC1S2PLK2RRM2BTP53INP1IER5LAPTM5PMAIP1ANKRA2CD82
Genes (26): ASCC3, SESN1, MDM2, LAPTM5, ZMAT3, CD82, PPM1D, BTG2, PMAIP1, ANKRA2, IER5, SERTAD1, TP53INP1, TNFRSF10B, FAS, PRDM1, TNFRSF10D, RNF19B, ARHGEF3, PLK2, BLOC1S2, NINJ1, FUCA1, CDKN1A, SLC30A1, RRM2B
